Source: Rummagene, which extracts columns of genes from supplementary tables. Genes are given as human symbols even where the study used another organism, and not in the table's order.

Genes (826): PARD3, TEX11, CCDC141, RANBP1, SFMBT1, TFAP4, SUCO, SLIT2, TBC1D14, OSMR, NPAS3, RAC1, SH3RF2, UQCRC2, EPHA3, GRIN3A, BDNF, SPEN, WWC2, VPS53, UBR1, RAD54L2, PARVB, ANO10, FRYL, ERI1, ARL8B, CLPSL1, EIF4ENIF1, PLCB4, RBM5, ARID5B, CFAP92, NPFFR2, SUMO2, C9orf85, GMEB1, EPHB1, ZNF532, MAP4K3, TMEM116, TMEM62, NFU1, ZNF354B, CADPS2, TAX1BP1, CYB5R4, OSBPL6, TXNDC15, HYCC1, ZNF322, FOCAD, UBE2E1, COX17, CDKAL1, KCND2, ZBTB10, NECTIN2, CSGALNACT1, USP10, EXOSC1, IGSF11, WDR37, CFAP77, YWHAZ, UBE2R2, TMEM163, DLEC1, AMMECR1, DCHS2, KIZ, SCN8A, ESRRG, RHOA, NHLRC2, NWD2, NCOA7, TFDP2, PPARGC1A, MAP2, PACSIN2, PRTFDC1, MAP6, CCL26, ZNF521, ADD1, UBA3, ZNF141, ADAMTSL1, MIPEP, ARHGAP18, NRXN1, PTPRM, SLC35A1, ACIN1, HELZ, STAU1, PGCKA1, TMPO, UNC13B, ADGRD1, C3orf70, FSIP1, DDR2, RNLS, ATP5MF-PTCD1, VPS41, ZNF718, YES1, PPP1R1C, ADGRL3, INTS13, MEF2C, MKLN1, FOXP2, SHB, IL1RAPL1, GUCY1A1, RNF40, F8, PET117, MORF4L1, GMEB2, BCL9, SRGAP2, STT3B, KIRREL1, ABI1, CNTN6, PMM2, CD38, KLF5, PRKAR1B, SNX8, ZNF487, KLRB1, MID1, VAV2, E2F7, HNRNPM, BORCS5, OPA1, BMERB1, MOCS2, GPC6, STARD3, SGMS2, SETD1B, PPP4R1, FGF13, TMEM41B, FGD3, FN3K, SEPHS2, MYBPC1, FAT4, PDE11A, ZSWIM6, DOC2B, CCDC170, ATP5F1D, PTEN, LYST, PGD, HYAL1, NHSL2, ATP9A, MROH8, DNAJC15, BIRC6, RFX4, CENPP, DIP2B, ZNF529, CYP11A1, RASA2, ABI3BP, RPSA2, AKAP6, ARID2, LRRC41, ATP5PD, MAML2, TAF4, FOXO3, NKAIN2, UBE2K, SRRD, UBE4B, ST8SIA1, CCNF, UBXN7, COL4A6, AFF3, LMNB1, NAV2, ZNF875, PKM, ERICH6B, DOCK3, CHN1, BTBD9, RNF4, AIFM1, JMJD6, UBE2A, GRAMD1B, UACA, TCOF1, CMKLR2, GPR15LG, TRPC7, CCL2, ARIH2, COLEC11, PDGFC, SLC44A2, ESR1, PLB1, MAPK10, HDAC8, TSPAN14, CRPPA, ZNF680, HMCN1, MYCBP2, CPA6, UBE2D1, ITGAV, ZNF91, AMBN, WDTC1, SGCE, PRICKLE2, EPHA2, FZD3, UBAP1, ZNF329, UBE2E3, SYNCRIP, OLFM3, HTRA1, LAMA2, AP4S1, NIPBL, ATP5F1E, MECOM, RYR2, RBL1, UGT1A6, UVRAG, UMPS, PPP2R2B, TCF12, ZNF565, GON4L, MICAL2, CD200R1, KIF3B, SLC1A2, RPS25, PNCK, CNOT3, ILF3, SMS, PARVG, CUBN, CACNA2D1, PDCD1LG2, MEAF6, CYP3A43, ABLIM2, HBS1L, VMP1, RC3H1, FZR1, ZRANB1, HERC4, PPME1, TSC2, DPYS, WDFY3, CSMD3, CBL, CPNE4, NGEF, ATP8B1, ZNF260, DNAH8, CD44, TMEM131, OXCT1, GTF2I, SGIP1, ABCA12, KYAT1, MERTK, ZNF143, NHS, SAV1, CSNK1A1, RBBP4, NRDC, ZNF578, RAPGEF1, MBD2, ZNF432, NBEA, CFAP53, GRK3, ATP8A1, MRPL1, ARHGAP6, TRPV3, SLC4A8, ATP2C1, CASQ2, SEMA5A, THRAP3, GID4, RBMS3, DSCC1, ADGRG4, MICU1, CTNNA1, CARMIL1, BCAR3, MRLN, RANBP17, HOMER2, SLC9A8, METAP1, PRR16, EBF1, MTBP, MARCHF8, IGSF21, KREMEN1, PHF12, TMEM182, ANKRD13C, AKT3, KLRG2, SLCO1A2, TSPAN16, HNRNPLL, ROR2, ROBO2, MME, PXMP4, JAZF1, PACRG, NF1, CHODL, PMVK, NECTIN4, XPNPEP3, ANGPT1, AGO4, G2E3, ABCC5, TIPARP, SLC2A14, INTS6, DCK, ARHGEF6, ZZZ3, TMEM178B, CTTNBP2, TOX, EDARADD, PCNP, FLVCR2, PARP14, RIT2, ANKRD52, PLXDC2, SH3KBP1, NHSL1, PTPRD, FRMD4A, DNAJC5, ITGB5, SDHAF3, PPFIBP2, CP, PITX2, CHD7, NAV3, CNTNAP5, NEDD9, ZFAT, SPON2, MGAT4A, ATP8A2, RCOR1, CCPG1, PLD5, CDH1, UBR3, ZFX, CACNA1H, GMDS, PDZD2, CRAMP1, KDM3B, EFEMP1, PGR, RNF146, C1GALT1, DHODH, NELL1, CLIP4, MIB1, ZNF814, NAA15, TMED10, SIAH1, FN1, DNMT3L, PLCB1, LEKR1, OIT3, ZNF566, CREB1, ITGB1, ZBTB1, SIPA1L2, BCR, CUX1, CRKL, RTKN2, MKRN1, APBA2, LZTS1, LTBP4, DDAH1, DCUN1D3, TRIM24, MIPOL1, NSD1, TBC1D23, CALCR, NSD2, ABR, RELN, DLG2, TOPORS, CDA, CACNB2, WDR72, PXDNL, GCH1, FAM13A, RORA, EFHC2, HMBOX1, PBX4, TVP23A, NCKAP5, CUX2, DEAF1, SLC35F1, ATP5PB, STK31, ACER3, ST18, PKN2, LARP1B, INPP5K, NEO1, RNF182, ZNF791, CRADD, RNF138, IQGAP1, VIT, SLC35A2, AREG, ACSBG2, RNGTT, RBM7, TSC22D3, CIMAP1D, ZNF808, LHFPL6, ZNF423, ZSWIM3, CDH4, SPTLC2, THSD7A, CCDC7, ATP5MF, OGDH, ST3GAL3, ATP5PO, PHF20, PNKD, WDR20, PALS1, OPA3, MEIS1, UBR5, MAP1LC3A, KNG1, CCDC102B, CAMKMT, PEBP4, SHQ1, NKRF, PDAP1, FBXO11, PPFIA2, MEIS2, MAGI1, PPEF1, PCMTD2, CCL28, SLC4A1AP, KCTD20, NRXN2, IL34, LY96, ITSN1, MLLT1, OSBPL8, ZC3HC1, PLEKHG4B, RPS6KA6, EP300, ADAM18, KDM6A, ZNF611, OTUD5, RMND1, SPMIP2, TCP11L2, ELMO1, TRIM28, IGF2BP1, PHF7, TGIF1, PBRM1, HTR7, TPO, MYH14, CPQ, CNOT4, SRGAP3, SYT1, YEATS2, FHIT, GNB1, MTRF1, UBE2L3, ADAMTS6, NLRC5, CTDSPL2, TIMD4, TBCD, IGF2BP3, UBOX5, MYO1E, CDH10, TMCC1, ADGRL4, DNTT, CSPP1, REPS2, HAS1, RANBP3L, WNK3, TNRC6A, ACTN1, NAV1, ABCC2, SETBP1, RFWD3, SYK, ATP5F1C, LRRTM4, AGK, ABLIM1, UPF2, XRN2, MYH15, SNTB2, PRKN, KDM2A, UBE2V2, BMP7, FAM193A, ADGRL2, TRPM3, TANC2, RTN4RL1, TENT5D, SHROOM3, AFDN, NUP153, BOLA3, BCAT1, LRRC28, KY, ZNF366, TASOR, FKBPL, SEPTIN10, PPTC7, NMNAT2, DNM1L, VTCN1, ZNF638, TTLL10, UBE2H, PNPLA1, ZNF793, TNMD, DNAJC7, MPHOSPH8, KCTD16, TRPM1, BMF, DLC1, SHROOM4, ADAM12, UPP2, NCALD, CDC16, PAK3, SLC30A9, SPMAP2, THAP7, QTMAN, NRG1, GVQW3, LIPC, ZNF665, CTNND1, CHRM3, RAD23B, DNAH7, PITPNC1, SAMHD1, GALNTL6, CFAP74, NEDD4L, SECISBP2L, SLC4A5, SLC38A11, KPNA3, KLF3, KIF9, NPEPPS, KIRREL3, NKAIN3, MITF, RAB8B, ANKRD17, CCM2, COLGALT2, NFIX, EYA2, KIF4A, RANBP9, RIMS2, ZNF568, SINHCAF, RNF157, R3HDM1, ALDH1A2, PHKA1, PLEC, DNMT1, PYROXD2, USP7, PTPN12, BICD1, SEMA6D, NUP50, INPP4B, PSTK, SLC26A7, ART3, ABCA13, PPHLN1, OTUD7A, GLIS3, ZNF711, ZNF83, DACH1, SEC61B, MCUB, UFD1, CDK19, MAP4K4, WDPCP, RNF212B, ATP9B, NFYC, VSTM4, DDI2, NCOA3, MLIP, CCDC39, COBLL1, ATP5MJ, EIPR1, ANK2, DTNA, B4GALNT2, LEPR, TULP4, FHOD3, LHFPL3, ITPK1, ACSS3, ATP5PF, ATG16L1, CHSY3, FBXL20, VGLL4, FAF1, TULP2, UQCRC1, TYMS, KIF18B, AMOT, MAOB, NUP42, USP14, THRB, RASAL2, TEAD1, POU2F1, CDC7, PRKD1, VCF1, IL40, MARCHF10, UHRF1, ALDH3A1, UBASH3B, RSRC1, COX5A, ZNF664-RFLNA, PDE4D, ARMC8, PPP3CA, ASH1L, SMAD6, RORC, KIF3A, CFAP61, PDSS2, MS4A13, TOMM70, CNBP, NXPH1, CDH6, TAF11, GRIA3, YME1L1, FXYD5, SCML4, ATAD5, SLC7A11, ASXL1, TSC22D2, IL6R, TBL1X, BRD7, EPHA5, ABCA1, ENPP2, CLIC2, SYTL2, SBF2, NOX5, ARHGAP35, NFIA, BTLA, SSB, MTRFR, NPSR1, SCARA5, ST6GALNAC1, IPPK, EGLN3, HNRNPR, SRGAP1, TTYH1, SNCAIP, TMEFF2, ATP5F1B, PCBP2, C2CD3, AOAH, SDC2, IFT38, ARHGAP26, GPM6A, PAK5, LRMDA, SLC7A14, EPHA6, SCAF4, USP6, ZNF600, CD48, GRSF1, HIKESHI, TTYH3, DMRT1, CLSTN2, ZNF569, LRRC4C, FADS2, EDA, SVIL, FAAH2, SPAG7, KCNK2, PBX1, MAP1B, ANO1
Column: 41594_2024_1294_MOESM4_ESM.xlsx-Supplementary_Data_1_-_Sheet_1-gene

Genes (1585): EDA, MMRN1, CBFA2T3, DIS3L, GNB1, JAZF1, TMEM41B, KIRREL1, LYPLA1, PRKAR1B, ST3GAL3, ENPP2, LAMA2, RORC, MACF1, CPLX1, RNF212B, LRCH2, CHSY3, TULP4, MIPOL1, EFEMP1, ABCA12, RNGTT, SLC7A11, ZNF84, CHP1, CCDC102B, OGDH, ZNF407, SLC1A2, DIO2, DNAH11, GRSF1, WDR72, ALG8, SLCO1A2, FBXL20, NPAS3, PLB1, CUBN, SACS, SUMO2, SETD2, ADGRV1, PPP4R2, ATP5F1B, LGSN, UNC13B, STK31, TIPRL, CACNA1A, KSR1, KEAP1, PDS5A, NPAS2, VPS53, CACNG8, SAMD4B, IKZF4, C3orf70, PTGES3, MKLN1, NME6, PATJ, SLC2A14, ZNF680, PPFIBP2, DNAJC5, ELMO2, PEX14, SVIL, VPS9D1, ZDHHC15, CA5B, PARN, PITPNB, MIB1, RASA2, HAT1, CPQ, VRK1, ITGAV, TEAD1, METTL1, YWHAE, HSD17B12, TADA2B, ABI3, ANGPT1, ATP9B, MYH15, NPRL3, ZNF260, CCDC39, MAML2, ZNF875, SOX5, SV2C, EPC2, MSL2, PLD5, CHODL, RANBP2, XRN2, PHF12, PEBP4, MROH1, DDAH1, LAMTOR5, CUL1, COIL, PARVG, SEC62, LRRC31, CFAP57, TMEM218, TMPRSS9, TSPAN14, EPHA2, PHACTR4, PREP, PPP4R3A, HOXC10, PHF7, PPFIA2, PARD3, CMAS, MPDZ, MICAL2, CRYBA4, PPARGC1B, ZNF675, GRIA3, SLC4A1AP, APBA1, ZNF568, TMEM131, MAP4K4, PACRG, OSBPL6, DLC1, ADAMTSL1, OLFM3, PARL, CBX3, UBE2D1, EFNB2, MAGI1, MROH8, ARSI, CHD7, DSCC1, KLF16, MGAT4A, R3HDM1, C1QBP, DROSHA, KCNN3, LRMDA, SEPHS1, TYMS, RASAL2, EXOSC1, SATL1, ARID2, MED15, ZRANB1, CP, CTNND1, BRD7, RHBDL3, ATP8A1, CCDC126, SUZ12, ZBTB20, ZNF569, VPS16, KAT7, MSI2, TMEFF2, SCARA5, NAA35, ZNF532, DPY30, PLAAT2, ZNF567, COL23A1, EPB41L1, WNK3, BCL9, UQCRC1, KRT7, ZNF107, GMEB1, RETREG1, MID1, CNOT11, TACC1, TAX1BP1, CREBBP, FKBPL, INTS10, CD44, BCKDHB, CLIP4, TRPC6, MNT, SLBP, MTIF3, NUP50, KCTD16, SENP1, CCDC47, SBF2, UBE2D2, STK32C, ABR, DEPDC5, CTPS1, PSMF1, SNX8, SEL1L3, KCNAB1, ARHGAP35, PTPRM, SEMA6A, EYA2, NSD2, GCN1, GON4L, METAP1, FBXW7, CRADD, GPR15LG, TCF4, CERS3, CSPP1, PXDNL, CDKAL1, ADAM12, SEC61A2, NUP42, RBM5, ACTR2, UBR5, HNRNPR, KYAT1, ATXN10, ITSN1, LZTR1, ATP5MJ, NPC1, ITPA, CDH4, KIF5A, DACH1, YAF2, NEO1, MED26, SNTB2, TRPC7, UBR3, ZFHX3, FGD3, CCDC141, DOCK7, NFAT5, NFIA, S100A10, PRDM16, KMT2A, GDPD1, PREX1, C9orf85, ZNF423, DMRT1, MEIS2, ARHGEF18, OPA3, MYBPC1, GRK5, NKRF, PTEN, TRIML2, GMDS, G2E3, CFAP53, TP63, PTPRK, STON1-GTF2A1L, SIPA1L2, ACACA, PRLR, WARS2, SRGAP3, ASXL2, NRDC, SDHAF3, TMEM178B, YWHAQ, FAM114A1, NEK8, FRAS1, ATP5MF, DNAJA1, ARPC2, TRIP13, ACTL8, ZNF618, CDC50A, TASOR, TTC27, APBA2, NBEA, NCOA3, EFHC2, GCNT3, COBLL1, PRMT7, GALNT5, SRD5A3, GGA3, KCNK2, CFHR5, MERTK, COX17, DHX35, HTT, TJP1, PNPLA1, FBXO46, CHTOP, ASTN2, PALS1, EYA3, ADAM29, ACYP2, DTNA, GRIN3A, SMG6, ZNF711, TRPM1, HNRNPLL, GRK3, SPON2, FAAH2, HELZ, PNCK, DCPS, ATP5PB, RBM6, DBF4, CNST, INTS15, RPS25, ALDH1A2, STAU1, MCUB, LZTS1, TMEM196, MPHOSPH8, MRPS28, TPK1, FADS2, BUD31, HDAC3, UBE2G1, PPIH, IFT38, COLEC11, ARF1, KLHL18, TOX2, TXNDC17, ARHGEF28, ZNF487, NPFFR2, NCOR1, OSTC, STRIP2, SEPTIN10, DCAF4, SGCD, SCD, RB1CC1, PEX6, NFU1, SPMAP2, RTKN2, PPME1, RNF103-CHMP3, PPP4R4, FBXO31, HNRNPA1, ZBTB14, ZSWIM6, BDNF, TLK2, ZNF600, DNAJC15, PLCB1, PTPRD, CNOT9, GRIA2, C19orf18, KDM8, RNLS, PLEKHB2, FRK, CNTN5, UBE2V2, NELL2, IGSF21, KLRG2, SEPTIN7, QTMAN, LY96, SLC44A2, NDUFV2, LPCAT3, PSMG1, RTN4RL1, CFAP210, SHISAL1, GNA15, REV1, ABCA1, PCBP2, CALCR, RNF135, SERPINB5, KCTD8, ZBTB32, CORO1C, UBASH3B, HYAL1, MBTD1, LGALS9, LHFPL6, PMM2, LHCGR, GIGYF2, NEDD9, PTPA, FAF1, ILRUN, CCM2, NRG1, INPP4B, ZNF808, WDR4, MARCHF10, HERC4, AREG, UBE2E3, SRGAP1, ZSCAN1, PPP4R1, BMP7, FHIT, S1PR2, DDX42, PLXDC2, SHROOM4, DPH7, VDAC1, RAPH1, ARIH2, ABI3BP, RWDD2B, SUCO, ARID5B, SLC20A1, AFDN, SLC41A3, CNOT2, NFYB, RBM7, FNBP1L, ERCC6, ATP5PD, TENT5D, PHF20, DENND6A, SYTL2, TOP1, SMARCA4, AKAP8L, CSNK1G1, FAM81B, PEX2, DGKB, CCL26, PPEF1, DLG2, NUAK2, MKRN1, TBC1D14, MAPRE3, ARFGEF2, WDR7, ACIN1, OSBPL8, GADL1, BICD1, PLCB4, LRRTM4, NAV2, ANKS1A, FOXP2, ASAP1, SSBP2, TBC1D23, FBXO42, PUS7, BMF, NOL10, BIRC6, CHD2, CDK2, EPHA3, MRPL1, PGD, CDK8, ACLY, USP34, XPO7, PPTC7, YBEY, RAD23B, CFAP74, CHN1, ACSBG2, PIK3R1, RPRD2, CRKL, PGCKA1, KDM2A, APOBEC3F, CALD1, BCAR3, CELF1, PSTK, ATP5F1E, ZFC3H1, CCPG1, UPP2, SCO1, DCHS2, METTL24, SCN9A, SSB, SHB, CFAP77, ADGRL3, SLC25A1, ANKRD52, VCF1, SLC4A5, TSKS, HHLA2, LBH, ZFX, SLC26A7, LRRC28, ITPK1, CAND1, PLEKHG4B, MAP3K13, WFDC11, KMT2E, SPPL3, LSM10, TMLHE, TSPAN16, ATP5PF, WDFY3, HNRNPM, COX15, DEAF1, TMPO, CARHSP1, COL14A1, AOAH, RPH3AL, MEMO1, MAP6, PARP14, TCERG1, KRAS, ASH1L, MECOM, DDR2, ADAMTS6, PRKD1, HAPSTR1, FER, LRRC41, HIKESHI, ARHGEF38, PI4K2B, LRRC4C, GINS4, CNOT10, ANKRD17, RICTOR, MTRF1, SFTPB, ITGAL, KMT2C, USP14, UBE2H, LRPPRC, ALDH3A1, ADNP2, RNF157, ST6GALNAC1, DPYS, PEX19, CPNE4, ENOX1, RBL1, ATP8B1, UFD1, TAF3, GTF2I, NAF1, CDC25A, PSMD9, TBL1XR1, VPS54, CYP4X1, ZZZ3, UGT1A6, IL6R, DYNC2H1, IL1RAPL1, MARCHF8, ZMYND19, PDE11A, TPO, SNX30, MED13, TRIT1, CHFR, CLPB, DPPA2, NHSL2, STT3B, TRAPPC13, TOMM70, PAK3, RFWD3, VAV2, SMAD6, SLC35A2, MYO1E, COL4A6, IMMP2L, VGLL4, SRSF10, USP10, DET1, FOXO3, NDUFB3, NTN4, FSIP1, ZC3HC1, ECSIT, TCF12, PDGFC, RIF1, KCNQ5, MTBP, DCAF7, ZNF578, IL40, PAK5, CSNK1A1, SETD5, FBXO11, USP15, PBX4, EIF3J, WNK1, EGLN3, ILF3, PIWIL2, HHAT, MTRF1L, ZNF277, MYO1F, ADD1, GRAMD1B, BOLA3, TAF13, ANXA2, IHO1, RSRC1, SRGAP2, PRTFDC1, ROR2, ITGB5, TMEM62, BMERB1, RHOA, SCN8A, AMMECR1, MVD, IGF2BP1, UACA, EIF4E2, KLHL5, MICU1, PEX1, NMNAT2, EMX2, MEAF6, RBM18, FSTL5, ANKRD11, RAB8B, ARHGAP6, FLVCR2, KNG1, THAP7, PGR, SLC4A7, RMDN2, EBF1, PRICKLE2, NELL1, KIZ, WDR20, RALGAPB, MEIS1, NF2, CCNF, YME1L1, POU2F1, METTL18, TRPC5, SAV1, OR5AC2, NLRC5, SH3KBP1, PPM1L, SPTAN1, TAF1B, RANBP9, STRA6, PACSIN2, ALPK1, GLIS3, PRIM1, ST18, COG7, RAD51B, HDX, EMILIN2, RNF146, SNRK, NKAIN2, OSMR, CREB1, BCAT1, TTC7B, CLINT1, C3orf22, SPAG7, ZNF555, YEATS2, ABCA13, ARHGAP39, OXSR1, VTCN1, UBE2K, DCLK1, ST8SIA1, PDCD1LG2, RNF138, BAHCC1, UBE3C, TRPM3, HSF1, TOPORS, MMP24, ARHGAP21, DACH2, CAD, CFAP61, CARM1, DEK, RPTOR, UVRAG, ZSWIM3, DCUN1D3, ARMC8, ERICH6B, ATP5F1C, KXD1, FRYL, NCKAP5, DIP2B, DCC, XPNPEP3, CCDC50, ZNF354B, ADGRG4, FCHSD2, ARRDC2, DLEC1, FAT4, PITPNC1, LARP4, CDK10, CDH7, ABCC2, POU2AF2, UBE4B, NSD1, COX5A, CDH1, LUZP2, CPM, NCAM1, MAP1B, TADA1, DNAH7, TSC2, UBE2M, KLHL6, NECTIN4, FBN1, GCLC, EPC1, YWHAZ, MPPED2, CCL28, DEFB123, RIPOR1, RFX4, TBC1D9, GPM6A, RPSA2, C11orf52, SEC63, NAV3, TBX18, KLF5, PAPSS2, PDAP1, TANC2, AKR1C3, PICALM, DOCK3, PITRM1, MLST8, WDR37, PYROXD2, PNKD, LEKR1, NALF1, YBX1, ANKH, FBXO47, ZNF432, TIPARP, SPATS2, PIK3CG, NUP153, ZNF638, F11R, GALNTL6, AGO4, GASK1B, TRIP12, RNF182, CLIC2, MEI4, ZEB2, CADPS2, VPS29, CD38, SYK, PGLS, CNTNAP4, PIERCE2, ZFYVE9, PURG, PPARGC1A, RSBN1L, GPC6, EHHADH, TNNI3, EPB41L4B, SINHCAF, TEX11, HAS1, CENPP, MED13L, CYP3A43, MAOB, CAMKMT, IGSF11, TMEM174, ARHGAP18, CSNK2A1, CFAP92, DHODH, MRM3, ART3, MAP1LC3A, CCDC7, SLC17A7, LIPC, SMG7, KIF3B, TXNDC15, CTTNBP2, ATG16L1, FOXP1, GPBP1, BAP1, ZNF793, PALLD, LRRIQ4, PARVB, FOLH1, ZNF544, CAPZB, REPS2, SCAF4, CHN2, OSGEPL1, AGPAT3, TRAPPC9, LHFPL3, TTYH3, DDI2, TSPAN18, TGIF1, CORO2B, NWD2, TCOF1, CMKLR2, ATP5PO, LARP1B, ZNF44, ZNF440, LPGAT1, ZFAT, STMP1, CHRM3, CYP11A1, UBE2A, NKAIN3, GRIK1, MME, ELAPOR1, RARB, ZNF91, ZNF841, FZR1, RPS6KA6, ZNF611, HBS1L, ARMC3, PTMA, FGF13, ASXL1, SCML4, CCDC6, RAC1, FAT1, OPA1, RASGRP3, ATP2C1, ARL15, ANKRD45, RAPGEF2, MOCS2, SETD1B, PELI2, KLF3, PI4KA, RELN, VMP1, COLGALT2, PPP1R1C, CRPPA, ZCCHC8, AKAP6, TMEM67, RNH1, AGK, SUPT20H, MITF, TFDP1, CUX1, TAF4, AMOT, RIT2, TMEM182, LBP, ANO7, PPP1R3B, GFPT2, CASQ2, AIFM1, MSL1, DDX17, WWC2, TAF11, DNAH8, MAPK15, AFF3, DENND5A, CLSTN2, RAB31, CSMD3, SYTL5, HTRA1, ADAT2, PBRM1, ELF2, TMCC1, SEH1L, ZNF891, JMJD6, ZNF566, KY, FIGN, TFDP2, CNBP, UBOX5, MIPEP, IRAK2, ABLIM2, SPARCL1, SDC2, AKT3, SREK1, SLC25A42, ANKRD24, MAP3K2, IPPK, SFMBT1, KLRB1, NPSR1, PDSS2, ERF, ZFAND5, MS4A13, PLEC, EIF4H, SLC38A11, NIM1K, SPEN, EFNA5, CDKL5, EPHA6, ATAD5, MAP2, YES1, KHDRBS3, FAM81A, HYCC1, NECTIN2, ADGRL2, INPP4A, GNPAT, BRD1, HTR7, FAM234A, RANBP3L, PCNP, ZNF678, AMBN, ABCC5, NIPBL, MMP24-AS1-EDEM2, UPF2, DNTT, MAPK4, ZNF664-RFLNA, UMPS, AP4S1, MBD2, TRPC4, ZFP30, FN3K, ZNF607, CDC42, CLPSL1, CUX2, VEZT, XRCC5, ARID4B, TMC1, DEFB108B, TRIM24, SLC35A3, STARD13, STAT6, CAB39, UBE2R2, MTX2, CNTNAP5, KCND2, KIF21A, SECISBP2L, M1AP, SBNO1, TRNAU1AP, KMT5B, CACHD1, ZNF565, ARHGEF6, SHQ1, FXYD5, NAV1, ING3, RC3H1, E2F3, FZD3, FOXN3, MLIP, WDPCP, CCL2, FOCAD, CNOT3, KPNA3, UBE3D, TUBB, SHROOM3, CYB5R4, NLRP12, ATF7IP, TXLNG, SETBP1, KCNMA1, ELMO1, CDH10, FAM193A, RALGAPA2, PCDH7, CBL, RFX3, MRPL14, ZNF529, TRAF7, PBX1, OTUD5, SLIT2, YLPM1, SPTBN1, ADGRD1, INTS13, SREBF2, ZC3H4, XRCC2, RNF4, PCMTD2, VKORC1L1, BABAM2, CDC16, DPEP2, NRXN1, TM9SF4, PDZD2, PPHLN1, MS4A12, BANK1, CTNNA1, BCR, SIPA1L1, ZNF704, TCP11L2, ZBTB10, ZCCHC2, ACSS3, SUN3, ATP8A2, OXCT1, PFKFB4, COL4A5, CCDC180, EWSR1, UBAP1, MLLT10, C1GALT1, NGEF, PEX7, ITGB1, RIMS2, E2F7, EP300, CARMIL1, MRLN, DNM1L, PDE4D, TEKT3, TTLL10, IFIT3, ANO1, ASIC5, NHSL1, TAF5, PIGU, KCTD20, CCDC178, PPP2R5C, NCALD, AGAP5, TRIM28, ADAMTSL5, ABAT, ZNF141, NRXN2, UQCRC2, FOXK2, CIMAP1D, GATA6, OTUD7A, MTO1, PPM1H, FEZ2, PRR16, UNC13C, MDC1, TNIK, PWWP2B, GID4, UGP2, ZNF83, ABHD18, GOLM2, CD200R1, TASP1, NXPH1, EFR3A, CTDSPL2, DIP2C, TIMD4, RANBP1, TRPV3, KIF18B, DNMT1, ZNF665, TNRC18, LAMA4, RMND1, LIMCH1, ACOXL, ADAM18, SEMA6D, MAP4K3, PTPN12, RNF40, RORA, VPS41, OGA, SMCHD1, KIF4A, ZSCAN18, USP7, MAPK10, SLC7A14, SSH2, ACTN1, CDK19, C2CD4C, SEPTIN6, ZNF791, SIRT1, GLYATL2, SREBF1, DOC2B, NCOA7, CACNA1H, RCOR1, RNF20, VSTM4, SEMA5A, TSC1, ABHD6, TIMCC, C3, TAF6L, NPEPPS, CHCHD6, ARIH1, ZNRF1, TVP23A, SPMIP2, ABLIM1, ATP5F1D, EIF4B, KIF3A, THRAP3, NFYC, VCAN, LDLR, SELENOI, CLEC19A, CD48, ATP5MF-PTCD1, AGPS, SGCE, NHLRC2, SLC9A8, TENM3, PHKA1, SGIP1, SHISA5, KDM6A, OIT3, TTYH1, NRBP1, TBCD, HMBOX1, CMIP, CDH2, SAMHD1, RYR2, CAMK1D, MBD3, UBE2L3, PITX2, KDM3B, SIAH1, SLC6A3, CRAMP1, ANKRD13C, MXI1, NARS2, TNRC6B, EDARADD, PDZRN3, SEPHS2, EED, SLC35A1, DYRK1A, WAC, EIF4ENIF1, PRSS55, CACNA2D1, AGO2, ADK, SLC30A9, FHOD3, SPINK5, BTBD9, NFIX, IL7R, PRKN, GRAMD1A, VIT, GVQW3, RAD51D, KIRREL3, OSCP1, DNAJA3, UBALD2, B4GALNT2, UHRF1, NHS, PET117, KCNIP1, NEDD4L, ELAVL1, HUWE1, SKIC3, WDR59, SRRD, SH3RF2, GSK3B, CLIP1, FN1, ZNF366, DIAPH1, RPS6KA5, ZNF322, SPOP, LSM12, SIAH3, TFAP4, TNKS, TIAL1, RPL29, GBE1, STARD3, MIX23, UBE2E1, ERI1, UBR1, SNCAIP, IMPG1, UBA3, ADGRL4, ROBO2, DNMT3L, WRAP53, SFSWAP, TPRG1, THRB, PLEKHA6, ZNF606, ZNF718, IGF2BP3, ZBTB1, SPTLC2, MSN, NAA25, PIK3CB, FSTL4, DICER1, NF1, ANK2, USP6, MEF2C, PAICS, ST8SIA4, FRMD4A, CDC7, EML4, CPA6, CNOT4, ACSL4, RYR3, PPP2R2B, TOP1MT, PEX3, ADGRA3, NAA30, ACER3, SLC35F1, TBL1X, HDAC8, TSC22D2, E2F8, CGNL1, DCK, SMS, NOSIP, RBMS3, SYT1, ERP44, GK, MORF4L1, LARP4B, ERBIN, EZH2, PPP3CA, TSC22D3, HAPLN4, ARL8B, LYST, CYB5B, MAML1, EIPR1, CDH6, IQCJ, LMNB1, CDH9, GALNT2, SEC61B, MYO10, DENND2A, TIAM2, SUPT3H, RANBP17, ZBTB7A, ZNF329, LTBP4, ESRRG, LARS2, NAA15, LEPR, BORCS5, CCDC170, LRRC1, GCH1, MTA3, ANK3, TULP2, CXXC1, IQGAP1, CSGALNACT1, RPRD1B, ZNF521, MTRFR, CACNB2, MLLT1, ING2, GUCY1A1, TNMD, ESR1, EPHA5, PIK3CA, PKN2, SUSD5, ZNF143, TMEM163, TOX, RIMS1, DDA1, MAPKAP1, TBX22, ATP9A, LATS2, RNF111, XPO5, SLC26A4, PDE1B, NOX5, BTLA, VPS50, RBBP4, TNPO2, GMEB2, CDIN1, ARHGDIA, RAPGEF1, HMCN1, SYNCRIP, TMED10, THSD7A, UBXN7, SEPSECS, IL34, PXMP4, ACTR3, RHPN2, C2CD3, MRPL42, FAM13A, RIPOR2, ZFR, EMSY, EPHB1, ZBTB16, SKAP1, PKM, RUNX1T1, ABI1, PEX13, INPPL1, MBNL1, HIPK2, RTN4IP1, RAD54L2, KREMEN1, SYNE2, ZNF709, PMVK, DNAJC7, ARPC1A, SGMS2, ANO10, INPP5K, KLF13, BRIP1, CNTN6, CDA, PRKDC, SRRM2, JAK1, ZNF814, SLCO5A1, HOMER2, THADA, CCDC51, SLC4A8, ARHGAP26, UQCRB, WDTC1, DGCR8, TMEM116, INTS6, MYH14, CNR1, F8
Column: 41594_2024_1294_MOESM4_ESM.xlsx-Supplementary_Data_1_-_Sheet_2-gene

Genes (576): C1QBP, HMCN1, LRPPRC, IGF1R, PTMA, ZBTB14, TRUB2, AKT3, ALDH16A1, TSC1, MRPS18B, DNM2, FSTL5, CDH2, USP22, SLC7A5, ADAM18, TIMM8B, KLF3, LAMA2, XPO5, PHF21A, DDAH1, SPTLC1, NAF1, YTHDF2, ADGRV1, VCPIP1, ATIC, TM9SF2, TAL1, ING3, TAPT1, TNPO3, TRPM3, ATP10A, LRP1B, NRXN1, GLIS3, PRKD1, BTRC, DHX35, LIG3, PSMD4, MRPL33, ING2, THRB, CDK2, SLC26A7, RBMX, ICE2, MTG1, MED13L, ACTR2, CAPZA1, UBE2G1, LARP7, PIGU, MAPK10, ATXN7, PIK3R1, ATP8A2, GPATCH8, KMT2E, RBM26, ZNF536, DCHS2, SP2, CACNA1D, AARS2, SMG9, ZMYND8, KAT7, SPTAN1, RAD51C, SEMA5A, NFIA, PEX1, MALSU1, ADGRL2, FSIP1, STK39, RAB8B, CHD2, CMIP, SHROOM3, TXNDC17, ZFR, DHCR24, A4GALT, AP2M1, FANCB, INPPL1, THSD7A, SLC38A11, CLPB, SRPK1, PCLAF, LCOR, TAF3, KIZ, KDM6A, UBE2T, TBC1D20, VCAM1, RORA, MRPL17, DLEC1, HTR7, HUWE1, ZNF366, EEFSEC, ARHGEF28, LPCAT3, NCOA2, DAZAP1, MRTFA, GPM6A, KRT7, ATPAF2, GADD45GIP1, NADK, FAR1, LARP4, AP2S1, MED15, YWHAE, CTDSPL2, RNF103-CHMP3, OGA, RAB1A, SARNP, MTPAP, DDX10, FOXN3, EIF4B, ACSL4, NAA35, DGKB, RANBP3, LAMTOR5, PEBP4, CDC50A, GNPAT, ZBTB2, GATB, RLIM, RABL3, FBXO42, ST8SIA1, CNOT2, TRIR, EPB41L4B, PGLS, MRPS24, B4GALT5, DYRK1A, ADSS2, JPT1, DCK, DBF4, CUX2, MAP3K2, DAP3, LTAP1, EZH2, SEPTIN7, PARP1, EHMT1, MTF2, SRSF10, PXDNL, TAF5L, FOXK1, GIGYF2, EIF4E2, BAZ1B, PDCD5, TMED2, MLST8, EMC2, ALPK1, RPRD1B, ATP11C, HSPA14, PCYT2, PITRM1, RBFA, ZNF664-RFLNA, TAF13, ERC1, FBXW7, CHODL, EED, C1GALT1, MAPKAP1, SPOP, GPC4, HLCS, CECR2, ST18, PPP4R2, CAPZB, TEX11, GATAD2B, CTPS1, CARM1, MAP1B, TADA2A, ERF, MBNL1, SAMHD1, SVIL, DCUN1D3, ZFHX3, TAF1D, UBE3A, DPH5, PEX5, CCDC141, CNOT11, NELL1, MRPL35, LEKR1, SLC2A14, BRIP1, DAAM1, UBE2D2, ANXA2, PTPRM, BAP1, RPTOR, USP9X, ARPC2, OLA1, MORF4L1, SMG6, ACTR3, SMG7, CWC27, ROBO2, TFDP1, CHMP3, PICALM, MRPS6, MED12, AHCY, RELN, PKN2, MRPL54, E2F3, PPEF1, ACLY, TADA2B, FANCD2, KCND2, TRIM71, TADA1, DERA, ITSN1, CNOT10, SNRNP40, ARID4B, PTCD3, DAGLA, CNOT9, HNRNPF, RICTOR, PRKN, NAA25, WAC, DLG2, HTT, LIMCH1, PPP2R2B, CHN1, DGCR8, CORO1C, SUPT20H, MRPL40, MRPL15, UBE3D, LDLR, KMT5B, TOE1, TNMD, PARN, BRD1, NEDD9, TAF6L, SPPL3, INTS10, TNRC18, NHSL1, S100A10, IGSF11, AFF1, TBL1XR1, MARCHF6, RHEB, CCDC6, DNMT1, BANK1, VTI1A, FBXO33, CDC25A, PDCL3, CDIN1, AGPS, TRIT1, SCD, DIS3L2, ALDH1A2, SLC4A5, ACACA, SPTBN1, PTPA, EPC1, CHP1, MARCHF10, ANKRD11, TASP1, USP7, ELOA, MTCL3, IPO9, HDAC3, MICAL2, EPC2, SUZ12, SRD5A3, KDM1A, NF2, UGT1A6, UBE2G2, DIAPH2, PRRC2C, DROSHA, MRPS28, PTGES3, RYR2, MME, ARHGAP18, CREBBP, COLGALT2, SMARCC1, ATP2B1, FBXL20, RBMS3, XPO6, ARX, PYM1, NHSL2, PEX12, NCKAP5, ANK3, RCC1L, EWSR1, DICER1, MAML2, TANC2, ELMO1, SELENOI, SLMAP, TIPRL, NSD2, PSMG2, ARID1A, AOAH, MYO10, WDR4, BMF, PDE11A, SGF29, ALG8, MTG2, TCF12, MED13, SLC25A1, DEPDC5, RAD51D, SREK1, NCOR1, CAMKMT, BLTP1, PEX19, RIMS1, MRPL11, SETD2, KDSR, ERCC4, PTPRG, AKR1C3, EXOC4, DIAPH1, METTL1, MAP2, TNS3, PEX7, B3GNT2, MRPL18, PIK3CB, SEC16A, CALD1, MRPL48, TENT4B, ARHGAP6, XRCC3, RNF168, RAB3GAP1, MRPS9, SIRT1, MSN, PUM1, PAK3, RBPJ, EYA3, NOX5, LARP4B, LRRC1, NOLC1, LHFPL6, NEDD4L, NUAK2, ZEB2, MTM1, PEX2, SP1, MRPL39, ARHGEF6, INPP4A, SLC5A3, AGPAT3, MNT, FOXP1, EPHB1, ENAH, PEX6, OLFM3, OSBPL9, TMC1, PEX14, EGLN3, IL1RAPL1, RNASEH1, MRPL30, HNRNPA1, CDC42, PTK2, HYPK, ARHGAP35, SEC62, DNAJC2, PEX10, GRIA3, SETD5, HSD17B10, SUPT3H, CAND1, TAF1B, RARS2, MRPL3, LAMTOR2, ZC3H4, DET1, UBE2M, ALPK2, RAD51B, WDR59, FOXP2, EMC1, PDS5A, HAPSTR1, SUB1, CACNA2D1, RALGAPB, MRPS25, PRKDC, SREBF2, RERE, INTS15, SFSWAP, USP34, NARS2, VIT, METTL24, PITPNB, SIPA1L3, FARS2, DHX29, ADGRG4, SYT1, LZTR1, HSD17B12, MTX2, NPRL3, ADIPOR2, RPRD2, MRPS26, YBX1, GCN1, FHIT, MRPL12, WNK1, TOX, CSMD3, SSH2, POLD2, SEC14L1, DOT1L, ZC3H7A, VPS29, POLG2, IGSF21, DCTD, NAA30, CAB39, AKAP8L, TRNAU1AP, PEX13, MBD3, AFF2, YBEY, POLRMT, GPC3, MRPL50, USP48, PTAR1, MID1, AGO2, NAV3, WDR7, TK1, GATC, TOP1, SEPHS1, GNA13, CUL1, DDX28, MARCHF8, TMEM164, SEC63, FASN, EIF4H, SEH1L, ZCCHC2, NRBP1, CDH4, COG5, VEZT, MRPL10, TCERG1, CSNK2A1, MRPL38, LRRIQ4, RHOA, SMARCA4, MXI1, SARS2, UGCG, DDX17, TMEM135, SEPSECS, MRPS27, NHS, LDLRAP1, APEX2, DCPS, TRIP12, KEAP1, TEN1, PSMG1, KCNAB1, THAP12, UGP2, SYNE2
Column: 41594_2024_1294_MOESM4_ESM.xlsx-Supplementary_Data_1_-_Sheet_3-gene

Paper: PMC11402782 (part 1 of 2)
